Paper: PMC6906304
Gene lists read by software from the paper's tables and supplementary files (Rummagene). Names were converted to human gene symbols, whatever the organism studied; row order is not kept.

Column: 41408_2019_264_MOESM1_ESM.docx-0-BIRC2
Caption: identified using the MiXCR algorithm38,39. Detailed information on variant calling is given in the **Supplementary Material**  Supplementary Material word
Genes (7): BIRC3 MYD88 IKBKB IRF4 NFKB2 MAP3K1 CYLD

Column: 41408_2019_264_MOESM1_ESM.docx-0-NFKB1A
Caption: identified using the MiXCR algorithm38,39. Detailed information on variant calling is given in the **Supplementary Material**  Supplementary Material word
Genes (7): TRAF3 PIM1 BRAF RIPK1 KRAS TRAF2 NRAS
